Gene lists read by software from the paper's tables and supplementary files (Rummagene). Names were converted to human gene symbols, whatever the organism studied; row order is not kept.

Genes (16): ANGPTL3, ANGPTL4, APOA1, APOB, APOC2, APOE, CETP, LCAT, LDLR, LPL, MTTP, PCSK9, PLIN2, PLIN3, STAB1, STAB2
Column: v319.xml-Table_1-Human_gene

Paper: PMC11042983
